Paper: PMC12117720
Gene lists read by software from the paper's tables and supplementary files (Rummagene). Names were converted to human gene symbols, whatever the organism studied; row order is not kept.

Column: 12866_2025_4051_MOESM9_ESM.xlsx-Sheet1-Unnamed_1
Genes (82): ABHD5 ACKR1 ADM ANGPT4 ANKRD1 ARID5B ARMCX2 ATF3 BAIAP2 CDC42SE2 CKB CLDND1 CRABP1 DIRAS3 DNAJA4 DUSP5 EIF4E EMP1 ENC1 ERRFI1 ETNPPL FAM43A FGL2 FOSB GADD45A GJA1 GREB1 HSPA6 ICAM1 IL17RD IL21R IL6 IRS2 ITPR1 KLF4 KLHL21 KLHL30 LITAF LYSET MAFF MAGIX MAP3K8 MET MIDN MSTN MYC NIT1 NOCT NR4A3 NUDT6 OTUD1 PCDH9 PLAU PPARGC1A PRKG1 PRMT2IP PTGS2 PTX3 RASD1 RGS2 RGS8 RTL5 RYBP SLC35B2 SOCS3 SOWAHB STC2 STX11 TBX3 TFAP4 THBS1 TMEM35B TNFAIP6 TRAFD1 TRH TRIB1 TRIM55 TRIM63 WDR64 WFIKKN2 YOD1 ZFAND2A
